Paper: PMC12126227
Gene lists read by software from the paper's tables and supplementary files (Rummagene). Names were converted to human gene symbols, whatever the organism studied; row order is not kept.

Column: jci-135-182790-s085.pdf-2-ITGAX
Genes (15): POU2F2, ARHGAP27, TSC22D4, CDKN1C, LPCAT1, FCGR3A, ATP5PO, ZNF14, TCF7L2, FCGR3B, CX3CR1, TOB1, NFKBIZ, EVL, CD33

Column: jci-135-182790-s092.xlsx-Suppl_Table_2-Supplementary_Table_2_Antibody_information
Genes (30): TNFRSF8, CD74, IL21R, HAVCR2, CD180, NCAM1, CD14, PTGES, IL10RA, TNFRSF1B, CD81, S100A8, CD80, PECAM1, CD4, ICAM1, CX3CR1, ITGA2B, CLEC10A, CD163, TNF, CXCR3, IL7R, CD19, CD86, CD93, TREML1, TIGIT, CCR6, CD83
